Gene lists read by software from the paper's tables and supplementary files (Rummagene). Names were converted to human gene symbols, whatever the organism studied; row order is not kept.

Genes (5): C4A, C2, C5, C3, C6
Column: Table_2.XLSX-Sample_metadata-Location; Table_2.XLSX-Sample_metadata-Location_1
Caption: Click here for additional data file

Paper: PMC8415747
